Paper: PMC11090907
Source: Rummagene, which extracts columns of genes from supplementary tables. Genes are given as human symbols even where the study used another organism, and not in the table's order.

Column: main.nxml-Table_1-E3_ligase
Genes (9): CDC20 FBXW8 FEM1B KLHL7 RNF144B SOCS7 SPOP STUB1 VHL
